Source: Rummagene, which extracts columns of genes from supplementary tables. Genes are given as human symbols even where the study used another organism, and not in the table's order.

Genes (454): AARS2, ACACA, ACAP2, ACOT11, ACOX3, ACTL7B, ACTR3B, ADAMTS20, ADAP1, ADGRB1, ADGRG4, ADPRHL1, AGAP1, AGO1, ANKFY1, APEH, ARHGAP18, ARHGAP25, ARID1B, ASS1, ASTN2, ATP2B4, ATP9A, ATP9B, AZU1, B3GNT9, BANP, BAZ2B, BCL2L1, BDNF, BEX3, C4orf33, C7orf25, CA10, CABIN1, CACNA2D4, CARD8, CAV3, CCDC12, CCDC160, CCDC178, CCDC34, CCDC71, CCDC77, CCK, CCM2L, CCND1, CCSER1, CCSER2, CD1D, CD4, CDH1, CDH11, CDH5, CDH7, CDK5R1, CELSR1, CENPVL1, CETN2, CHMP4B, CHRNB3, CIT, CLCN4, CLMP, CMIP, CNPY1, CNTN4, COL25A1, COL4A2, COL4A5, COL9A2, COQ5, COQ8B, CORO1A, CORO2B, COXFA4L2, CPLANE1, CPSF2, CRACD, CRACDL, CRLF3, CSMD1, CSNK1G3, CT45A1, CT83, CTAG1B, CTCF, CTIF, CTNND2, CTSB, CXCL12, CYP11B1, CYTIP, DAAM1, DAB2IP, DCAF12L2, DCAF15, DGKZ, DHX35, DHX40, DLGAP1, DNAH10, DNAH9, DNAJC14, DNAJC6, DOCK5, DOK4, DPYSL5, DRD1, DYNLT3, ECT2L, EDA, EHD1, EIF2B2, EIF2S2, EIF4EBP1, EIF4G3, EML6, EN1, ENOX2, EP400, ERI3, ETV5, FAM170A, FAM241B, FBH1, FBXW9, FCGR2A, FCHSD2, FGF1, FOXP1, FRMPD4, GAB3, GABRB3, GADD45B, GALR1, GALR3, GATB, GCDH, GET4, GGTA1, GJA10, GLRX3, GOLGA6L1, GOLGA7, GPCPD1, GPR119, GPR132, GPR50, GRB10, GRHL2, GRIN2B, GSR, GSTM1, GTF2E1, GUCY2F, GYPA, H1-10, H2AP, H4C8, HBEGF, HCRT, HOXA1, HPGD, HTR7, HTRA3, HUWE1, IGF2BP3, IGLL5, IL32, IL38, ILDR2, ILKAP, IMPA2, INPP4B, IQSEC2, IRX3, JAM3, JMY, KANK1, KATNAL1, KCNMA1, KCNQ3, KCTD8, KIAA1671, KIF13B, KIF26A, KIF26B, KIF2B, KLHL42, KNTC1, KPNA1, KY, LALBA, LAMP2, LAP3, LBH, LDLRAD4, LILRA2, LILRB1, LIMD1, LINGO1, LMNB2, LMO1, LMTK3, LMX1A, LPA, LPCAT1, LRRC17, LRRC56, LRRC69, LRRN1, LYRM2, LYST, MAB21L3, MACF1, MAD1L1, MADCAM1, MAGEH1, MAGI1, MAMLD1, MAPK10, MAST2, MBOAT2, MEAF6, MELK, METTL2B, MGAT5B, MID1IP1, MKI67, MLLT1, MPEG1, MPP2, MPP7, MPRIP, MROH8, MRPS24, MSLN, MTFR2, MTSS2, MTUS2, MUSK, MVB12A, MYCBPAP, MYO16, MYO9B, MYOM2, NAV1, NBPF10, NCMAP, NDUFS6, NEK2, NFAT5, NFATC2, NFIB, NHS, NLRP2, NPC1, NPTN, NRP2, NRROS, NRXN3, NUP98, ODF2, OR14I1, OR1L1, OR4F29, OSBPL5, OXR1, PABIR3, PAQR7, PARD3B, PARD6G, PAX2, PCBD1, PCDH7, PDE4C, PDZRN3, PFDN1, PFKP, PGBD4, PHKA1, PHTF2, PHYH, PJA1, PKP3, PLA2G12B, PLB1, PLPP4, PLXNC1, PMFBP1, POFUT2, PPCDC, PPP2R3B, PPP5C, PRDM9, PREX1, PRKCI, PRSS55, PSPH, PTBP1, PTCD3, PTK2B, PTX4, QDPR, RAB40C, RAB6A, RABEPK, RAD51B, RAI1, RALGPS1, RANBP3L, RASEF, RASGEF1C, RBFOX3, RBMX, RBPMS, RCOR1, REG4, REL, RERE, RFLNB, RFX2, RHOXF2B, RHPN1, RIPOR1, RNF213, RPA1, RPAIN, RPS27, RSPH1, RTN4, RUFY1, RUNX2, RXYLT1, S100A2, SAMD11, SATB2, SBNO2, SCAMP1, SERPINB6, SEZ6L, SFSWAP, SH2D1A, SH3KBP1, SHQ1, SIL1, SIRPA, SLC11A2, SLC22A11, SLC35F4, SLC49A3, SLC7A2, SLC7A9, SLC9A7, SMARCA2, SMC2, SMIM10L2A, SNTA1, SOCS5, SORBS2, SORL1, SOS1, SOST, SPATS2L, SPIC, SPTLC1, SRBD1, SREBF1, SRGAP2, ST3GAL4, ST8SIA2, STUM, SYNE2, TAFA5, TANC1, TBC1D1, TBCC, TBX22, TBXT, TCEAL8, TCF7L2, TENM4, TET1, TEX13A, TEX13B, TFEB, TGFA, THTPA, TK2, TLR4, TLR5, TM9SF4, TMCC1, TMEM135, TMEM270, TMEM72, TNRC6B, TNS3, TPCN2, TPPP3, TPTE2, TRAK1, TRAPPC10, TRAPPC9, TRDN, TRPC4AP, TRPC7, TSC22D3, TSGA13, TSPAN8, TULP1, TUT7, TYK2, UBAC2, UBE2L3, UNC5A, UQCRFS1, USP10, UXS1, VGLL4, VPS37B, VPS51, VSTM2L, VWC2, WARS1, WWC3, XPNPEP1, YARS1, YPEL5, YWHAE, ZBED1, ZBTB34, ZBTB43, ZBTB7C, ZBTB8A, ZMYND11, ZNF469, ZNF493, ZNF521, ZNF546, ZNF549, ZNF550, ZNF566, ZNF608, ZNF609, ZNF639, ZNF691, ZNF697, ZNF773, ZNF790, ZNF830, ZNF98, ZWINT
Column: Table15.CSV--ENSEMBL
Caption: Click here for additional data file

Genes (456): AARS2, ACACA, ACAP2, ACOT11, ACOX3, ACTL7B, ACTR3B, ADAMTS20, ADAP1, ADGRB1, ADGRG4, ADPRHL1, AGAP1, AGO1, ANKFY1, APEH, ARHGAP18, ARHGAP25, ARID1B, ASS1, ASTN2, ATP2B4, ATP9A, ATP9B, AZU1, B3GNT9, BANP, BAZ2B, BCL2L1, BDNF, BEX3, C4orf33, C7orf25, CA10, CABIN1, CACNA2D4, CARD8, CAV3, CCDC12, CCDC160, CCDC178, CCDC34, CCDC71, CCDC77, CCK, CCM2L, CCND1, CCSER1, CCSER2, CD1D, CD4, CDH1, CDH11, CDH5, CDH7, CDK5R1, CELSR1, CENPVL1, CETN2, CHMP4B, CHRNB3, CIT, CLCN4, CLMP, CMIP, CNPY1, CNTN4, COL25A1, COL4A2, COL4A5, COL9A2, COQ5, COQ8B, CORO1A, CORO2B, COXFA4L2, CPLANE1, CPSF2, CRACD, CRACDL, CRLF3, CSMD1, CSNK1G3, CT45A1, CT83, CTAG1B, CTCF, CTIF, CTNND2, CTSB, CXCL12, CYP11B1, CYTIP, DAAM1, DAB2IP, DCAF12L2, DCAF15, DGKZ, DHX35, DHX40, DLGAP1, DNAH10, DNAH9, DNAJC14, DNAJC6, DOCK5, DOK4, DPYSL5, DRD1, DYNLT3, ECT2L, EDA, EHD1, EIF2B2, EIF2S2, EIF4EBP1, EIF4G3, EML6, EN1, ENOX2, EP400, ERI3, ETV5, FAM170A, FAM241B, FBH1, FBXW9, FCGR2A, FCHSD2, FGF1, FOXP1, FRMPD4, GAB3, GABRB3, GADD45B, GALR1, GALR3, GATB, GCDH, GET4, GGTA1, GJA10, GLRX3, GOLGA6L1, GOLGA7, GPCPD1, GPR119, GPR132, GPR50, GRB10, GRHL2, GRIN2B, GSR, GSTM1, GTF2E1, GUCY2F, GYPA, H1-10, H2AP, H4C8, HBEGF, HCRT, HOXA1, HPGD, HTR7, HTRA3, HUWE1, IGF2BP3, IGLL5, IL32, IL38, ILDR2, ILKAP, IMPA2, INPP4B, IQSEC2, IRX3, JAM3, JMY, KANK1, KATNAL1, KCNMA1, KCNQ3, KCTD8, KIAA1671, KIF13B, KIF26A, KIF26B, KIF2B, KLHL42, KNTC1, KPNA1, KY, LALBA, LAMP2, LAP3, LBH, LDLRAD4, LILRA2, LILRB1, LIMD1, LINGO1, LMNB2, LMO1, LMTK3, LMX1A, LPA, LPCAT1, LRRC17, LRRC56, LRRC69, LRRN1, LYRM2, LYST, MAB21L3, MACF1, MAD1L1, MADCAM1, MAGEH1, MAGI1, MAMLD1, MAPK10, MAST2, MBOAT2, MEAF6, MELK, METTL2B, MGAT5B, MID1IP1, MKI67, MLLT1, MPEG1, MPP2, MPP7, MPRIP, MROH8, MRPS24, MSLN, MTFR2, MTSS2, MTUS2, MUSK, MVB12A, MYCBPAP, MYO16, MYO9B, MYOM2, NAV1, NBPF10, NCMAP, NDUFS6, NEK2, NFAT5, NFATC2, NFIB, NHS, NLRP2, NPBWR1, NPC1, NPTN, NRP2, NRROS, NRXN3, NUP98, ODF2, OR14I1, OR1L1, OR4F29, OSBPL5, OXR1, PABIR3, PAQR7, PARD3B, PARD6G, PAX2, PCBD1, PCDH7, PDE4C, PDZRN3, PFDN1, PFKP, PGBD4, PHKA1, PHTF2, PHYH, PJA1, PKP3, PLA2G12B, PLB1, PLPP4, PLXNC1, PMFBP1, POFUT2, PPCDC, PPP2R3B, PPP5C, PRDM9, PREX1, PRKCI, PRSS55, PSPH, PTBP1, PTCD3, PTK2B, PTX4, QDPR, RAB40C, RAB6A, RABEPK, RAD51B, RAI1, RALGPS1, RANBP3L, RASEF, RASGEF1C, RBFOX3, RBMX, RBPMS, RCOR1, REG4, REL, RERE, RFLNA, RFLNB, RFX2, RHOXF2B, RHPN1, RIPOR1, RNF213, RPA1, RPAIN, RPS27, RSPH1, RTN4, RUFY1, RUNX2, RXYLT1, S100A2, SAMD11, SATB2, SBNO2, SCAMP1, SERPINB6, SEZ6L, SFSWAP, SH2D1A, SH3KBP1, SHQ1, SIL1, SIRPA, SLC11A2, SLC22A11, SLC35F4, SLC49A3, SLC7A2, SLC7A9, SLC9A7, SMARCA2, SMC2, SMIM10L2A, SNTA1, SOCS5, SORBS2, SORL1, SOS1, SOST, SPATS2L, SPIC, SPTLC1, SRBD1, SREBF1, SRGAP2, ST3GAL4, ST8SIA2, STUM, SYNE2, TAFA5, TANC1, TBC1D1, TBCC, TBX22, TBXT, TCEAL8, TCF7L2, TENM4, TET1, TEX13A, TEX13B, TFEB, TGFA, THTPA, TK2, TLR4, TLR5, TM9SF4, TMCC1, TMEM135, TMEM270, TMEM72, TNRC6B, TNS3, TPCN2, TPPP3, TPTE2, TRAK1, TRAPPC10, TRAPPC9, TRDN, TRPC4AP, TRPC7, TSC22D3, TSGA13, TSPAN8, TULP1, TUT7, TYK2, UBAC2, UBE2L3, UNC5A, UQCRFS1, USP10, UXS1, VGLL4, VPS37B, VPS51, VSTM2L, VWC2, WARS1, WWC3, XPNPEP1, YARS1, YPEL5, YWHAE, ZBED1, ZBTB34, ZBTB43, ZBTB7C, ZBTB8A, ZMYND11, ZNF469, ZNF493, ZNF521, ZNF546, ZNF549, ZNF550, ZNF566, ZNF608, ZNF609, ZNF639, ZNF691, ZNF697, ZNF773, ZNF790, ZNF830, ZNF98, ZWINT
Column: Table15.CSV--SYMBOL
Caption: Click here for additional data file

Genes (614): AARS2, ABCB10, ABCC10, ABCE1, ACAD9, ACAP2, ACOT11, ACOXL, ACSM4, ACTL7B, ADAP1, ADGRB1, ADGRG4, ADGRL3, AFF2, AGO1, AGRN, AGTR2, AJAP1, AKAP14, AMMECR1, AMOT, AMOTL1, ANKFY1, ANKRD17, ANO3, ANXA13, AP1S2, AR, ARHGAP36, ARHGAP6, ARMCX2, ARMH4, ATP1B4, ATP2B4, ATP6AP2, AUTS2, AZU1, B3GALT1, B3GNT9, BCL2L1, BCLAF3, BCOR, BDNF, BEX3, BEX5, BMP15, BPIFB2, BRWD3, C16orf78, C4orf33, CABIN1, CACNB2, CALML5, CAMK4, CAMSAP3, CAMTA1, CASK, CAV3, CBFA2T2, CBLN4, CBR4, CCDC160, CCDC178, CCDC38, CCDC57, CCDC59, CCDC77, CCDC88C, CCM2L, CCND1, CCSER2, CD1D, CD247, CDH16, CDH17, CDK11B, CDK5R1, CDK7, CENPVL1, CETN2, CFAP144, CHM, CHMP4B, CHRDL1, CHRNA2, CHRNB3, CIMAP3, CITED1, CLCN4, CLDN10, CLIP2, CLMP, COL25A1, COL4A5, COLEC10, COLEC11, CORO1A, CORO1C, COTL1, CPLANE1, CPXCR1, CR1L, CREBL2, CRIM1, CRIPTO3, CRLF2, CSGALNACT1, CT45A1, CT45A5, CT47B1, CT83, CTAG1B, CTNNA3, CTSB, CYP11B1, CYSLTR1, DAAM1, DAAM2, DAB2IP, DACH2, DAZAP1, DCAF12L2, DCUN1D2, DDX3X, DENND1A, DEPDC1B, DGCR2, DHX35, DHX40, DICER1, DLC1, DMBT1, DMD, DMRTC1, DNAAF6, DNAH10, DNAH7, DPYSL5, DRC9, DUSP18, DUSP8, DYNC1H1, DYNLT3, DYRK1A, EDA, EDA2R, EEF1AKMT1, EIF2AK4, EIF2S2, ELANE, ELF2, EML5, ENOX1, ENOX2, EPHA6, ESX1, ETV4, ETV5, F2RL1, FAAH2, FAM120C, FAM124B, FAM133A, FAM199X, FAM227B, FAM236A, FAM9B, FAM9C, FBXL5, FCGR1A, FCHSD2, FEV, FFAR4, FGD1, FGF16, FGF5, FGFRL1, FLNA, FOXN4, FOXP1, FRMD4A, FRMD7, FRMPD4, FYB1, GAB3, GABRB3, GABRG3, GADD45B, GAGE12F, GALR1, GDPD2, GEMIN8, GHSR, GJA10, GJB1, GLOD5, GLUD2, GLYCTK, GMNC, GMPR, GOLGA6L1, GPATCH8, GPC3, GPC4, GPCPD1, GPKOW, GPM6B, GPR101, GPR119, GPR132, GPR50, GPRASP1, GRB10, GSTM2, GSTT4, GUCY2F, H2AC25, H2AP, H2BW1, H4C8, HCCS, HCRT, HEYL, HHIPL2, HMBOX1, HMGB3, HNRNPD, HPCAL1, HPS1, HS6ST2, HS6ST3, HTR2C, HUWE1, IFITM1, IFT27, IGLL5, IGSF1, IL10, IL1RAPL1, IL1RAPL2, ILKAP, INAVA, INPP4B, INTS6L, IQSEC2, IRS2, IRS4, IRX1, ITSN2, JAZF1, JMY, KCNIP4, KCNJ12, KCNJ2, KCNK13, KCNK9, KCNMA1, KCTD8, KIF13B, KIT, KLF15, KLF2, KLF6, KLHL13, KNTC1, KPNA7, KRABD3, KRABD4, KRTAP19-8, KY, LAMP2, LBH, LCK, LDLRAD1, LDLRAD4, LENG8, LIAT1, LILRA2, LINGO1, LMNB2, LMNTD1, LMO1, LONRF3, LRATD2, LRRC69, LRRTM3, LSM4, LYRM2, MACF1, MAGEE1, MAGEE2, MAGEH1, MAGI1, MAMLD1, MAOB, MAP3K15, MAP7D2, MAST2, MBNL3, MBTPS2, MCF2L, MDGA1, MEAF6, MED17, METTL2B, MEX3C, MID1, MID1IP1, MID2, MKI67, MPC1L, MPEG1, MPP7, MRPL28, MRPS24, MRPS33, MSH4, MSL3, MSN, MST1, MTMR1, MTMR8, MTRR, MTUS1, MTUS2, MUSK, MVB12A, MX2, MYOM2, MYRIP, NAT1, NAV1, NBEA, NCALD, NEXMIF, NFAT5, NHS, NHSL2, NKRF, NLRP1, NLRP2, NMUR2, NPTN, NR1D1, NRP2, NTM, NTNG2, NXF2, NYX, ODF2, OPCML, OPHN1, OPN1MW, OR13D1, OR13H1, OR14I1, OR1L1, OR52N1, OSBPL5, OSGEPL1, PABIR2, PABIR3, PABPC1L2A, PABPC1L2B, PAGE2, PAK3, PAQR7, PARD6G, PASD1, PAX2, PCDHB7, PCSK1N, PCYT1B, PDGFA, PDHA1, PDK3, PEX14, PHKA1, PHTF2, PIEZO2, PIK3R1, PIP4K2B, PITHD1, PIWIL1, PJA1, PLCB4, PLCH2, PMFBP1, POFUT2, PORCN, PPCDC, PPP1R12C, PPP1R18, PPP1R3G, PPP5C, PRCD, PRDM9, PREX1, PRKCI, PRKCZ, PROZ, PRPS1, PRPS2, PRSS38, PRSS55, PTBP1, PTPN2, PTX4, RAB39B, RAB40A, RAB40AL, RAB40C, RABEPK, RAD51B, RALYL, RAP1GAP2, RAPGEF1, RASEF, RASGEF1C, RBBP7, RBFOX3, RBM5, RBMX, RDX, RERE, RFX2, RGL1, RGPD8, RGS12, RHOXF1, RHOXF2B, RIOK1, RLIM, RMI2, RNF113A, RNF213, RNF40, RPH3A, RPL36, RPS4X, RPS6KA3, RPTOR, RRAGB, RREB1, RTL3, RTL9, RTN4, RTP1, RUNX2, RXRA, S100A2, SAGE1, SALL3, SAMHD1, SATB2, SCAMP1, SCML2, SDK1, SEMA4B, SEPTIN6, SERPINB6, SFSWAP, SH2D1A, SH3BGRL, SH3BP2, SH3KBP1, SH3TC2, SHOX, SHROOM2, SIPA1L3, SLC11A2, SLC22A11, SLC25A19, SLC25A43, SLC35F3, SLC66A1, SLC6A8, SLC7A2, SLC9A7, SMC1A, SMC2, SMIM10L2A, SMIM10L2B, SMIM20, SMOC2, SMPX, SNX3, SORBS2, SORCS3, SOS1, SOST, SPANXA2, SPHK2, SPTBN1, SREBF1, SRGAP2, SRR, SS18, SSX5, ST13, STAG2, SYN1, SYP, TACC1, TACC3, TAF4B, TAFA5, TAL1, TANC1, TBCC, TBX22, TCEAL8, TCERG1, TCERG1L, TEDC2, TENM1, TENM4, TET1, TEX13A, TEX13B, TEX13C, TFDP1, TFDP3, TFEB, TGFA, THBS2, THEM6, THOC2, THTPA, TIPE2, TLE4, TLR5, TM9SF4, TMCC1, TMEM135, TMEM266, TMEM72, TMSB15B, TMSB4X, TNFSF12-TNFSF13, TP53, TPCN2, TPPP3, TPTE2, TRAM1L1, TRAPPC10, TRIM31, TRIM66, TRMU, TRPC4AP, TRPS1, TRUB1, TSACC, TSC22D3, TSGA13, TSPAN15, TSPAN8, TTC7B, TTC8, TUBA3E, TUBGCP6, TULP1, TUT7, TXLNG, TXNDC2, TXNDC8, TXNRD2, UBE3B, UBQLN2, UPF3B, USP26, USP7, USP9X, UTY, UXT, VAV2, VBP1, VEZT, WAS, WDR59, WWC3, XDH, XKR8, YIPF1, YPEL5, ZBED1, ZBTB14, ZBTB43, ZCCHC12, ZCCHC14, ZFAND3, ZFYVE28, ZIC3, ZMAT1, ZMYM3, ZMYND11, ZNF157, ZNF407, ZNF43, ZNF449, ZNF493, ZNF521, ZNF549, ZNF550, ZNF566, ZNF573, ZNF609, ZNF653, ZNF691, ZNF711, ZNF799, ZNF836, ZNF92
Column: Table14.CSV--ENSEMBL
Caption: Click here for additional data file

Genes (615): AARS2, ABCB10, ABCC10, ABCE1, ACAD9, ACAP2, ACOT11, ACOXL, ACSM4, ACTL7B, ADAP1, ADGRB1, ADGRG4, ADGRL3, AFF2, AGO1, AGRN, AGTR2, AJAP1, AKAP14, AMMECR1, AMOT, AMOTL1, ANKFY1, ANKRD17, ANO3, ANXA13, AP1S2, AR, ARHGAP36, ARHGAP6, ARMCX2, ARMH4, ATP1B4, ATP2B4, ATP6AP2, AUTS2, AZU1, B3GALT1, B3GNT9, BCL2L1, BCLAF3, BCOR, BDNF, BEX3, BEX5, BMP15, BPIFB2, BRWD3, C16orf78, C4orf33, CABIN1, CACNB2, CALML5, CAMK4, CAMSAP3, CAMTA1, CASK, CAV3, CBFA2T2, CBLN4, CBR4, CCDC160, CCDC178, CCDC38, CCDC57, CCDC59, CCDC77, CCDC88C, CCM2L, CCND1, CCSER2, CD1D, CD247, CDH16, CDH17, CDK11B, CDK5R1, CDK7, CENPVL1, CETN2, CFAP144, CHM, CHMP4B, CHRDL1, CHRNA2, CHRNB3, CIMAP3, CITED1, CLCN4, CLDN10, CLIP2, CLMP, COL25A1, COL4A5, COLEC10, COLEC11, CORO1A, CORO1C, COTL1, CPLANE1, CPXCR1, CR1L, CREBL2, CRIM1, CRIPTO3, CRLF2, CSGALNACT1, CT45A1, CT45A5, CT47B1, CT83, CTAG1B, CTNNA3, CTSB, CYP11B1, CYSLTR1, DAAM1, DAAM2, DAB2IP, DACH2, DAZAP1, DCAF12L2, DCUN1D2, DDX3X, DENND1A, DEPDC1B, DGCR2, DHX35, DHX40, DICER1, DLC1, DMBT1, DMD, DMRTC1, DNAAF6, DNAH10, DNAH7, DPYSL5, DRC9, DUSP18, DUSP8, DYNC1H1, DYNLT3, DYRK1A, EDA, EDA2R, EEF1AKMT1, EIF2AK4, EIF2S2, ELANE, ELF2, EML5, ENOX1, ENOX2, EPHA6, ESX1, ETV4, ETV5, F2RL1, FAAH2, FAM120C, FAM124B, FAM133A, FAM199X, FAM227B, FAM236A, FAM9B, FAM9C, FBXL5, FCGR1A, FCHSD2, FEV, FFAR4, FGD1, FGF13, FGF16, FGF5, FGFRL1, FLNA, FOXN4, FOXP1, FRMD4A, FRMD7, FRMPD4, FYB1, GAB3, GABRB3, GABRG3, GADD45B, GAGE2C, GALR1, GDPD2, GEMIN8, GHSR, GJA10, GJB1, GLOD5, GLUD2, GLYCTK, GMNC, GMPR, GOLGA6L1, GPATCH8, GPC3, GPC4, GPCPD1, GPKOW, GPM6B, GPR101, GPR119, GPR132, GPR50, GPRASP1, GRB10, GSTM2, GSTT4, GUCY2F, H2AC25, H2AP, H2BW1, H4C8, HCCS, HCRT, HEYL, HHIPL2, HMBOX1, HMGB3, HNRNPD, HPCAL1, HPS1, HS6ST2, HS6ST3, HTR2C, HUWE1, IFITM1, IFT27, IGLL5, IGSF1, IL10, IL1RAPL1, IL1RAPL2, ILKAP, INAVA, INPP4B, INTS6L, IQSEC2, IRS2, IRS4, IRX1, ITSN2, JAZF1, JMY, KCNIP4, KCNJ12, KCNJ2, KCNK13, KCNK9, KCNMA1, KCTD8, KIF13B, KIT, KLF15, KLF2, KLF6, KLHL13, KNTC1, KPNA7, KRABD3, KRABD4, KRTAP19-8, KY, LAMP2, LBH, LCK, LDLRAD1, LDLRAD4, LENG8, LIAT1, LILRA2, LINGO1, LMNB2, LMNTD1, LMO1, LONRF3, LRATD2, LRRC69, LRRTM3, LSM4, LYRM2, MACF1, MAGEE1, MAGEE2, MAGEH1, MAGI1, MAMLD1, MAOB, MAP3K15, MAP7D2, MAST2, MBNL3, MBTPS2, MCF2L, MDGA1, MEAF6, MED17, METTL2B, MEX3C, MID1, MID1IP1, MID2, MKI67, MPC1L, MPEG1, MPP7, MRPL28, MRPS24, MRPS33, MSH4, MSL3, MSN, MST1, MTMR1, MTMR8, MTRR, MTUS1, MTUS2, MUSK, MVB12A, MX2, MYOM2, MYRIP, NAT1, NAV1, NBEA, NCALD, NEXMIF, NFAT5, NHS, NHSL2, NKRF, NLRP1, NLRP2, NMUR2, NPTN, NR1D1, NRP2, NTM, NTNG2, NXF2, NYX, ODF2, OPCML, OPHN1, OPN1MW, OR13D1, OR13H1, OR14I1, OR1L1, OR52N1, OSBPL5, OSGEPL1, PABIR2, PABIR3, PABPC1L2A, PABPC1L2B, PAGE2, PAK3, PAQR7, PARD6G, PASD1, PAX2, PCDHB7, PCSK1N, PCYT1B, PDGFA, PDHA1, PDK3, PEX14, PHKA1, PHTF2, PIEZO2, PIK3R1, PIP4K2B, PITHD1, PIWIL1, PJA1, PLCB4, PLCH2, PMFBP1, POFUT2, PORCN, PPCDC, PPP1R12C, PPP1R18, PPP1R3G, PPP5C, PRCD, PRDM9, PREX1, PRKCI, PRKCZ, PROZ, PRPS1, PRPS2, PRSS38, PRSS55, PTBP1, PTPN2, PTX4, RAB39B, RAB40A, RAB40AL, RAB40C, RABEPK, RAD51B, RALYL, RAP1GAP2, RAPGEF1, RASEF, RASGEF1C, RBBP7, RBFOX3, RBM5, RBMX, RDX, RERE, RFLNA, RFX2, RGL1, RGPD8, RGS12, RHOXF1, RHOXF2B, RIOK1, RLIM, RMI2, RNF113A, RNF213, RNF40, RPH3A, RPL36, RPS4X, RPS6KA3, RPTOR, RRAGB, RREB1, RTL3, RTL9, RTN4, RTP1, RUNX2, RXRA, S100A2, SAGE1, SALL3, SAMHD1, SATB2, SCAMP1, SCML2, SDK1, SEMA4B, SERPINB6, SFSWAP, SH2D1A, SH3BGRL, SH3BP2, SH3KBP1, SH3TC2, SHOX, SHROOM2, SIPA1L3, SLC11A2, SLC22A11, SLC25A19, SLC25A43, SLC35F3, SLC66A1, SLC6A8, SLC7A2, SLC9A7, SMC1A, SMC2, SMIM10L2A, SMIM10L2B, SMIM20, SMOC2, SMPX, SNX3, SORBS2, SORCS3, SOS1, SOST, SPANXA2, SPHK2, SPTBN1, SREBF1, SRGAP2, SRR, SS18, SSX5, ST13, STAG2, SYN1, SYP, TACC1, TACC3, TAF4B, TAFA5, TAL1, TANC1, TBCC, TBX22, TCEAL8, TCERG1, TCERG1L, TEDC2, TENM1, TENM4, TET1, TEX13A, TEX13B, TEX13C, TFDP1, TFDP3, TFEB, TGFA, THBS2, THEM6, THOC2, THTPA, TIPE2, TLE4, TLR5, TM9SF4, TMCC1, TMEM135, TMEM266, TMEM72, TMSB15B, TMSB4X, TNFSF12-TNFSF13, TP53, TPCN2, TPPP3, TPTE2, TRAM1L1, TRAPPC10, TRIM31, TRIM66, TRMU, TRPC4AP, TRPS1, TRUB1, TSACC, TSC22D3, TSGA13, TSPAN15, TSPAN8, TTC7B, TTC8, TUBA3E, TUBGCP6, TULP1, TUT7, TXLNG, TXNDC2, TXNDC8, TXNRD2, UBE3B, UBQLN2, UPF3B, USP26, USP7, USP9X, UTY, UXT, VAV2, VBP1, VEZT, WAS, WDR59, WWC3, XDH, XKR8, YIPF1, YPEL5, ZBED1, ZBTB14, ZBTB43, ZCCHC12, ZCCHC14, ZFAND3, ZFYVE28, ZIC3, ZMAT1, ZMYM3, ZMYND11, ZNF157, ZNF407, ZNF43, ZNF449, ZNF493, ZNF521, ZNF549, ZNF550, ZNF566, ZNF573, ZNF609, ZNF653, ZNF691, ZNF711, ZNF799, ZNF836, ZNF92
Column: Table14.CSV--SYMBOL
Caption: Click here for additional data file

Genes (560): ABCB7, ABCD1, ACOT9, ACSL4, ACTRT1, ADGRG2, AFF2, AGTR2, AIFM1, AKAP14, AKAP17A, ALAS2, ALG13, AMER1, AMMECR1, AMOT, ANOS1, AP1S2, APEX2, APLN, APOO, APOOL, AR, ARAF, ARHGAP4, ARHGAP6, ARHGEF6, ARHGEF9, ARL13A, ARMCX1, ARMCX3, ARMCX4, ARMCX5-GPRASP2, ARMCX6, ARSD, ARSL, ARX, ASB11, ASB9, ASMT, ASMTL, ATG4A, ATP11C, ATP2B3, ATP6AP1, ATP6AP2, ATP7A, ATRX, AVPR2, BCAP31, BCLAF3, BCOR, BCORL1, BEX2, BEX3, BEX4, BEX5, BGN, BMP15, BMX, BRCC3, BRWD3, C1GALT1C1, CA5B, CAPN6, CASK, CBLL2, CCDC120, CCDC160, CCDC22, CCNB3, CCNQ, CD40LG, CD99, CD99L2, CDK16, CDKL5, CENPI, CETN2, CHIC1, CHM, CHRDL1, CHST7, CITED1, CLCN4, CLCN5, CLDN2, CLDN34, CLTRN, CNGA2, CNKSR2, COL4A5, COL4A6, COX7B, CRLF2, CSF2RA, CSTF2, CT83, CTAG1A, CTPS2, CUL4B, CXorf38, CXorf58, CYBB, DACH2, DCAF12L1, DCAF8L1, DCAF8L2, DDX3X, DDX53, DGAT2L6, DHRSX, DIAPH2, DIPK2B, DKC1, DLG3, DMD, DNAAF6, DNASE1L1, DOCK11, DRP2, DUSP9, DYNLT3, EBP, EDA, EDA2R, EFHC2, EFNB1, EGFL6, EIF1AX, EIF2S3, ELF4, ELK1, EMD, ENOX2, ERCC6L, ESX1, F8, F9, FAAH2, FAM120C, FAM133A, FAM156A, FAM156B, FAM199X, FAM3A, FAM47A, FAM47B, FAM47C, FAM50A, FAM9A, FAM9B, FAM9C, FGD1, FGF13, FGF16, FHL1, FLNA, FMR1, FOXO4, FRMD7, FRMPD3, FRMPD4, FTSJ1, FUNDC1, FUNDC2, G6PD, GAB3, GABRE, GDPD2, GEMIN8, GK, GLA, GLOD5, GLRA2, GNL3L, GPC3, GPC4, GPKOW, GPM6B, GPR82, GPRASP1, GPRASP2, GRIA3, GRIPAP1, GRPR, GSPT2, GTPBP6, GUCY2F, GYG2, HAUS7, HCCS, HCFC1, HDAC6, HDAC8, HDX, HMGB3, HMGN5, HPRT1, HS6ST2, HSD17B10, HTATSF1, HUWE1, IDH3G, IDS, IGBP1, IGSF1, IKBKG, IL13RA1, IL13RA2, IL1RAPL1, IL1RAPL2, IL3RA, IL9R, INTS6L, IQSEC2, IRAK1, ITIH6, ITM2A, JADE3, KCND1, KDM5C, KDM6A, KIAA1210, KIF4A, KLF8, KLHL13, KLHL15, KLHL4, KRABD4, L1CAM, LAGE3, LAMP2, LANCL3, LAS1L, LDOC1, LHFPL1, LOC101059915, LONRF3, LRCH2, LUZP4, MAGEA1, MAGEB1, MAGEB10, MAGEB16, MAGEB17, MAGEB18, MAGEB5, MAGEC3, MAGED1, MAGED2, MAGED4B, MAGEE1, MAGEH1, MAGIX, MAGT1, MAMLD1, MAOA, MAOB, MAP3K15, MAP7D2, MAP7D3, MBNL3, MBTPS2, MCF2, MCTS1, MECP2, MED12, MID1, MID1IP1, MID2, MMGT1, MORC4, MOSPD1, MOSPD2, MPP1, MSL3, MSN, MTCP1, MTM1, MTMR1, MXRA5, NAA10, NALF2, NAP1L2, NAP1L3, NBDY, NCBP2L, NDP, NDUFB11, NEXMIF, NHS, NHSL2, NKAP, NKRF, NLGN3, NLGN4X, NONO, NOX1, NR0B1, NRK, NUDT10, NUDT11, NUP62CL, NXF3, NXT2, NYX, OCRL, OFD1, OGT, OPHN1, OPN1MW, OTUD5, P2RY4, P2RY8, PABIR2, PABIR3, PABPC5, PAGE5, PAK3, PBDC1, PCDH19, PCYT1B, PDHA1, PDK3, PDZD4, PFKFB1, PGK1, PGRMC1, PHEX, PHF6, PHF8, PHKA1, PHKA2, PIGA, PIM2, PIN4, PIR, PJA1, PLAC1, PLCXD1, PLP2, PLS3, PLXNA3, PLXNB3, PNCK, PNMA3, PNMA6E, PNPLA4, POLA1, PORCN, POU3F4, PPEF1, PPP1R2C, PPP1R3F, PPP2R3B, PQBP1, PRAF2, PRDX4, PRICKLE3, PRKX, PRPS1, PRPS2, PRR32, PRRG1, PTCHD1, PUDP, PWWP3B, RAB33A, RAB40A, RAB40AL, RAB9A, RAB9B, RADX, RAI2, RAP2C, RBBP7, RBM10, RBM3, RBM41, RBMX, RBMX2, REPS2, RIBC1, RLIM, RNF113A, RNF128, RP2, RPA4, RPGR, RPL10, RPL36A-HNRNPH2, RPL39, RPS4X, RPS6KA3, RPS6KA6, RRAGB, RS1, RTL3, RTL5, RTL8A, RTL8B, RTL8C, RTL9, SAT1, SCML1, SCML2, SEPTIN6, SERTM2, SH2D1A, SH3BGRL, SH3KBP1, SHOX, SHROOM2, SHROOM4, SLC10A3, SLC16A2, SLC25A14, SLC25A43, SLC25A5, SLC25A53, SLC25A6, SLC35A2, SLC38A5, SLC6A8, SLC9A6, SLC9A7, SLITRK2, SLITRK4, SMARCA1, SMIM10, SMIM10L2A, SMIM10L2B, SMS, SNX12, SOWAHD, SOX3, SPACA5B, SPANXC, SPANXD, SPANXN2, SPANXN3, SPANXN5, SPIN2B, SPIN3, SPIN4, SPRY3, SRPX, SRPX2, SSR4, SSX4B, STAG2, STARD8, STEEP1, STK26, STS, SUV39H1, SYAP1, SYP, SYTL4, SYTL5, TAB3, TAF1, TAF7L, TAF9B, TAFAZZIN, TBC1D25, TBC1D8B, TBL1X, TCEAL1, TCEAL3, TCEAL8, TCEAL9, TCEANC, TENM1, TEX13A, TEX13B, TFDP3, TFE3, THOC2, TIMM17B, TIMM8A, TIMP1, TKTL1, TMEM164, TMEM185A, TMEM187, TMEM255A, TMEM47, TMLHE, TMSB15A, TMSB15B, TMSB4X, TRAPPC2, TRMT2B, TRPC5OS, TSC22D3, TSPAN6, TSPAN7, TSPYL2, TSR2, TXLNG, UBA1, UBE2A, UBE2NL, UBL4A, UBQLN2, UPF3B, UPRT, USP11, USP26, USP51, USP9X, UTP14A, UXT, VAMP7, VBP1, VCF2, VCX, VCX2, VCX3A, VCX3B, VMA21, VSIG1, WAS, WDR13, WDR44, WDR45, WNK3, WWC3, XAGE3, XG, XIAP, XK, XKRX, YIPF6, ZBED1, ZBTB33, ZC4H2, ZCCHC12, ZCCHC13, ZCCHC18, ZDHHC15, ZDHHC9, ZFX, ZIC3, ZMAT1, ZMYM3, ZNF157, ZNF182, ZNF185, ZNF275, ZNF280C, ZNF41, ZNF449, ZNF630, ZNF81, ZRSR2, ZXDA, ZXDB
Column: Table13.XLSX-KS_VS_NM_X-ENSEMBL
Caption: Click here for additional data file

Paper: PMC10083376 (part 1 of 2)
